Paper: PMC6551869
Source: Rummagene, which extracts columns of genes from supplementary tables. Genes are given as human symbols even where the study used another organism, and not in the table's order.

Column: 12967_2019_Article_1926.nxml--Prognostic_markers
Genes (9): BAALC, CDKN1B, ERG, FLT3, GATM, ID1, IL2RA, MN1, WT1

Column: 12967_2019_1926_MOESM1_ESM.docx-4-Gene_symbol
Caption: 3 RNA-seq gene expression data (fragments per kilobase per million mapped fragments/FPKM values) of **1**  Additional file 1. Additional tables and figures
Genes (9): ABL1, BAALC, CDKN1B, ERG, ID1, IL2RA, MECOM, MN1, WT1
